Paper: PMC3368723
Gene lists read by software from the paper's tables and supplementary files (Rummagene). Names were converted to human gene symbols, whatever the organism studied; row order is not kept.

Column: 1471-2164-13-118.nxml--Gene_Name
Caption: higher expression in the in vitro embryos compared to the in vivo embryos (Table **4**)  Fold difference and q-values of 11 cholesterol biosynthesis pathway genesHMGCS1HMGCRPMVKMVDIDI1FDFT1SQLELSSCYP51SC4MOLDHCR7
Genes (11): FDFT1, PMVK, HMGCS1, HMGCR, MVD, SQLE, LSS, CYP51A1, IDI1, MSMO1, DHCR7
